Paper: PMC8438522
Source: Rummagene, which extracts columns of genes from supplementary tables. Genes are given as human symbols even where the study used another organism, and not in the table's order.

Column: Table_1.xlsx-Supplement_table_1-Unnamed_1; Table_1.xlsx-Supplement_table_2-Supplement_Table_2_Univariate_Cox_regression_model_to_calculate_the_hazard_ratios_HR_and_progression-free_survival_PFS_for_m6A_regulators
Caption: regression model to calculate the hazard ratios (HRs) and PFS for the m6A regulators (**Table S1**)  Click here for additional data file
Genes (24): ALKBH5 CBLL1 ELAVL1 FMR1 FTO HNRNPA2B1 HNRNPC IGF2BP1 IGF2BP2 IGF2BP3 LRPPRC METTL14 METTL3 RBM15 RBM15B RBMX VIRMA WTAP YTHDC1 YTHDC2 YTHDF1 YTHDF2 YTHDF3 ZC3H13

Column: Table_1.xlsx-Supplement_table3-Supplement_table_3_gene_markers_of_three_distinct_modification_patterns
Caption: regression model to calculate the hazard ratios (HRs) and PFS for the m6A regulators (**Table S1**)  Click here for additional data file
Genes (14): CBLL1 FMR1 HNRNPA2B1 IGF2BP1 IGF2BP2 IGF2BP3 METTL14 METTL3 VIRMA YTHDC1 YTHDF1 YTHDF2 YTHDF3 ZC3H13

Column: Table_1.xlsx-Supplement_table3-Unnamed_1
Caption: regression model to calculate the hazard ratios (HRs) and PFS for the m6A regulators (**Table S1**)  Click here for additional data file
Genes (13): ALKBH5 CBLL1 FMR1 HNRNPA2B1 IGF2BP1 IGF2BP2 IGF2BP3 METTL14 RBMX VIRMA WTAP YTHDF1 ZC3H13

Column: Table_1.xlsx-Supplement_table3-Unnamed_2
Caption: regression model to calculate the hazard ratios (HRs) and PFS for the m6A regulators (**Table S1**)  Click here for additional data file
Genes (14): ELAVL1 HNRNPA2B1 HNRNPC IGF2BP1 IGF2BP3 METTL14 METTL3 RBM15 RBMX VIRMA YTHDC1 YTHDC2 YTHDF1 ZC3H13
